Paper: PMC12805261
Gene lists read by software from the paper's tables and supplementary files (Rummagene). Names were converted to human gene symbols, whatever the organism studied; row order is not kept.

Column: BLOODA_ADV-2025-016797-mmc1.pdf-1-Cytokine
Genes (10): CSF2, CSF3, CXCL8, IL10, IL13, IL2, IL4, IL5, IL6, IL7
